Paper: PMC11132317 (part 2 of 2)
Source: Rummagene, which extracts columns of genes from supplementary tables. Genes are given as human symbols even where the study used another organism, and not in the table's order.

Column: NIHMS1995337-supplement-3.xlsx-Sheet1-Pathways_of_neurodegeneration_-_multiple_diseases
Genes (48): COX6C, PSMA5, CHRM1, NDUFC2, NDUFS4, NDUFS5, PSMD13, ATP5MC1, NEFL, DCTN3, PPP3CC, UQCRC1, TRAP1, ATP5PD, NEFM, MFN1, CALM3, DCTN6, ATP5F1C, UCHL1, PSMB4, COX6B1, PSMD12, NDUFB9, MAP1LC3A, PSMD8, MAPK3, ATP5PO, ACTR1A, ATP5MC3, PSMB2, KLC3, NDUFA5, COXFA4, PSMA3, STX1A, NDUFV1, PRKCG, PSMC3, NDUFS8, TOMM40, COX7A2, ACTR10, TUBB4A, WNT10B, COX7B, WNT11, VDAC3

Column: NIHMS1995337-supplement-3.xlsx-Sheet1-PI3K-Akt_signaling_pathway
Genes (27): GNGT2, ITGB8, LAMB2, PCK1, SYK, PIK3R5, PIK3AP1, CDK6, CSF3R, IGF2, NFKB1, PIK3CD, RXRA, PIK3R6, FLT1, ITGA4, ITGB5, ANGPT1, PIK3CA, IL6R, ANGPT2, ITGA5, EGF, LPAR6, IL7R, FLT4, CSF1R

Column: NIHMS1995337-supplement-3.xlsx-Sheet1-Parkinson_disease
Genes (35): ATP5F1C, PSMD12, TXN2, NDUFC2, TUBB4A, COX6B1, NDUFS8, PSMB2, PSMA3, COXFA4, NDUFA5, KLC3, COX6C, PSMA5, DRD2, COX7A2, NDUFB9, VDAC3, TRAP1, PSMB4, PSMD13, ATP5PD, ATP5PO, COX7B, NDUFS5, UCHL1, MFN1, UQCRC1, NDUFS4, NDUFV1, PSMC3, PSMD8, CALM3, ATP5MC3, ATP5MC1

Column: NIHMS1995337-supplement-3.xlsx-Sheet1-Chemokine_signaling_pathway
Genes (21): PIK3R5, ADCY7, CXCL16, CXCR6, ARRB2, PIK3R6, DOCK2, PLCG2, VAV1, CXCL9, PIK3CD, PIK3CA, WAS, PIK3CG, CCL5, CCR5, CCR2, NFKB1, CXCL12, CXCR4, GNGT2

Column: NIHMS1995337-supplement-3.xlsx-Sheet1-Cytokine-cytokine_receptor_interaction
Genes (27): TNFRSF10D, CXCL9, CXCL12, CD4, IL10RA, IL27RA, IL17RB, IL10, CXCR6, TNFSF8, TNFRSF8, TNFRSF1B, CSF3R, IL18, CCR2, IL16, IL6R, IL7R, CCR5, CXCL16, CSF2RA, CCL5, TNFSF13B, CSF1R, CXCR4, CSF2RB, TGFBR2

Column: NIHMS1995337-supplement-3.xlsx-Sheet1-Rap1_signaling_pathway
Genes (21): RAPGEF3, ITGAM, ENAH, SIPA1, RASGRP2, ANGPT2, FLT4, TLN1, ITGAL, PIK3CD, ANGPT1, FYB1, FLT1, ADORA2A, PLCG1, RASSF5, PIK3CA, CSF1R, ADCY7, EGF, VAV1

Column: NIHMS1995337-supplement-3.xlsx-Sheet1-Phagosome
Genes (16): TCIRG1, FCGR2B, ITGA5, MSR1, ITGB5, FCGR2A, HLA-DPA1, TLR6, HLA-DMB, HLA-DRA, ITGAM, HLA-DOA, C3, NCF4, MARCO, MRC1

Column: NIHMS1995337-supplement-3.xlsx-Sheet1-Oxidative_phosphorylation
Genes (22): ATP6V1G2, COX6C, ATP5F1C, NDUFA5, NDUFS8, ATP6V0D1, COX7B, ATP5MC1, ATP5PD, COX6B1, ATP6V1F, UQCRC1, COX7A2, ATP5MC3, NDUFS5, NDUFC2, NDUFS4, ATP6V0E2, COXFA4, ATP6V1E1, ATP5PO, NDUFB9

Column: NIHMS1995337-supplement-3.xlsx-Sheet1-Phospholipase_D_signaling_pathway
Genes (12): PLCG2, GNA13, PLA2G4A, PIK3R5, PIK3CA, PIK3R6, RAPGEF3, EGF, ADCY7, LPAR6, PIK3CD, SYK

Column: NIHMS1995337-supplement-3.xlsx-Sheet1-Cell_adhesion_molecules
Genes (16): CTLA4, PTPRC, CD86, CD2, ITGAM, HLA-DMB, SPN, CLDN7, HLA-DPA1, ITGAL, SELL, ITGA4, HLA-DOA, CD4, HLA-DRA, SELPLG

Column: NIHMS1995337-supplement-3.xlsx-Sheet1-FoxO_signaling_pathway
Genes (6): EGF, IL7R, TGFBR2, IL10, PCK1, FOXO4

Column: NIHMS1995337-supplement-3.xlsx-Sheet1-JAK-STAT_signaling_pathway
Genes (13): STAT6, IL6R, CSF2RA, IL13RA1, IL27RA, IL7R, IL10, PIK3CA, CSF2RB, CSF3R, PIK3CD, IL10RA, EGF

Column: NIHMS1995337-supplement-3.xlsx-Sheet1-Toll-like_receptor_signaling_pathway
Genes (14): MAP3K8, TLR8, CCL5, CD86, TAB2, CXCL9, PIK3CD, NFKB1, IRF5, PIK3CA, IKBKE, TLR7, LY96, TLR6

Column: NIHMS1995337-supplement-3.xlsx-Sheet1-Th1_and_Th2_cell_differentiation
Genes (14): CD4, PLCG1, NOTCH2, STAT6, MAF, HLA-DRA, HLA-DMB, CD3E, NFKB1, DLL4, NFATC2, HLA-DPA1, MAML2, HLA-DOA

Column: NIHMS1995337-supplement-3.xlsx-Sheet1-TNF_signaling_pathway
Genes (9): TNFAIP3, NOD2, MAP3K8, TNFRSF1B, PIK3CA, CCL5, TAB2, NFKB1, PIK3CD

Column: NIHMS1995337-supplement-3.xlsx-Sheet1-NF-kappa_B_signaling_pathway
Genes (13): CXCL12, BTK, ATM, TNFSF13B, LY96, NFKB1, IRAK1, TRAF3, SYK, TAB2, PLCG2, TNFAIP3, PLCG1

Column: NIHMS1995337-supplement-3.xlsx-Sheet1-Inflammatory_bowel_disease
Genes (10): IL18, HLA-DRA, HLA-DMB, NFKB1, HLA-DOA, MAF, NOD2, IL10, STAT6, HLA-DPA1

Column: NIHMS1995337-supplement-3.xlsx-Sheet1-Cytosolic_DNA-sensing_pathway
Genes (7): CCL5, CGAS, IL18, IKBKE, MEFV, CASP1, SAMHD1

Column: NIHMS1995337-supplement-4.xlsx-Sheet1-Ensembl_gene_ID; NIHMS1995337-supplement-4.xlsx-Sheet1-Gene_name
Genes (56): LAMB2, ATP6V0E2, SYT7, RAB26, CDC42, GRIK2, KCNAB2, CHRM1, P2RX7, SRGN, MAPK3, TBC1D2B, STXBP4, SLC17A7, KLHL17, SNCB, NAPA, ROCK1, GRM7, CHRNA3, RALBP1, PACSIN1, PLCG1, TDRD5, SNCA, PRKCG, ELAVL2, SYN1, CBLN2, SYT5, SLC17A6, ITGB5, PPP2R1A, TBC1D24, TMEM163, NEFM, SYNGR3, MPDZ, TSPAN7, RAB3A, WASF3, NPPA, SLC30A1, RTN4R, NEFH, SV2B, ATP6V1G2, NECTIN1, MRPL55, STX1B, GABRB2, SLC6A7, GABRA1, ICAM5, VPS33B, GAP43
